Gene lists read by software from the paper's tables and supplementary files (Rummagene). Names were converted to human gene symbols, whatever the organism studied; row order is not kept.

Genes (8): POSTN BCL3 PPARD CD44 LUM STAT1 MYC FOSB
Column: mmc1.docx-5-Unnamed_0

Genes (919): RIBC2 CCN2 TBC1D9 LAMA4 NHERF2 CFAP45 THOC1 CARD11 CFAP69 RGPD6 AKAP17A SLC4A4 TDRD3 SPG11 TANC1 MSMB RSF1 SPEF1 OR1A2 SFRP4 GTPBP1 TRIM45 GYPC ALPL SCGB1A1 SHISA9 SLC15A2 ATG16L1 ADH7 CDC42EP5 CLEC14A NEK10 FAM78B AGBL2 CPXM2 MGAT4A RDX PXK KLHL41 NAPEPLD NR4A2 OR7A10 CDH26 ARHGAP4 DTNB DAW1 TSGA10 CDC42BPB PARP9 DNAAF1 CCDC7 OPTN ITGA7 SLC26A11 DNAJA4 CCDC40 DNAJC21 CCL28 SNRPA1 NOVA2 ITIH4 NEK11 ZNF462 EMCN NFRKB WWP2 ZNF19 CYP2S1 OR8B4 PPWD1 TNFSF10 FMO2 VSTM2L FBXW4 TMEM160 ERCC2 MYO9A IL16 MORN1 RSPH10B CFAP73 SMURF1 CDHR3 SERPINB3 TRIM2 SERPINB11 TCIM PCYT1B IL5RA SYTL2 MUC16 PIERCE1 CYP2C19 WFDC2 PRB1 NLRP1 NEK3 LRRC31 PLTP SACK1E PBX3 C3orf52 KLHL9 TCEA3 CEP85L CCDC17 ROPN1L TTC12 BPIFA1 ADAMTSL3 TXNIP ZFP3 SMARCA5 HOOK2 A4GALT GDF15 GOLGB1 PYCR2 PPM1B MYL5 ZBTB40 OSBPL9 SMYD5 CD34 TXLNB G3BP2 IBA57 TNFRSF10B LMF1 EXOC3 TTC16 DNAJC7 XPNPEP1 PLAAT4 GLB1L2 EPHA7 GPATCH8 CYFIP1 LUC7L3 VPS36 PTPRJ CCDC146 LZTS3 GTF2E2 WDR49 DZIP3 FLT4 LMNTD1 ATP6V1G2 ARMH3 DYNLT5 CCDC60 HMG20A SACK1F RBPMS2 TCEAL3 CIBAR2 CDK5 SPDEF ZBTB41 USP53 ABCA6 PHF3 HERC3 RNF207 NRDE2 TPM2 TAS2R50 VLDLR GSN GPATCH2 UTP14A CEP57 CCDC51 SERHL2 ANGEL2 NFKBIZ TSPAN1 GNE FIG4 RAB4B TMC5 C16orf46 MACC1 SPICE1 WDR17 NHLRC2 RNF125 HDAC1 MAP6 CACFD1 SHROOM4 PPIL6 PON3 SLPI DCDC1 TTC39A CES1 MAOA ASH1L GREB1 OR5H15 IFI44 GALNT7 RAP1GAP ODAD1 CUL4B CFL2 SYNPO2 PRSS23 BICDL2 CFAP91 EFCAB12 DNAH11 RUFY2 CLK1 NGFR EPHX1 OR9G1 SLC29A2 SIPA1 UIMC1 AKAP8 TBXA2R TTC38 CYB5B CFAP44 LRGUK PLCE1 EPB41L4A CFD TNIK PIH1D2 SPAG17 SLC4A1AP MLPH PLEKHH3 PDE4D MON2 SLC44A4 N4BP2L2 ELN S100P NPHP1 APOD TSC22D1 LYPD2 RBM33 DNAAF3 NWD1 MAPK8IP1 PLVAP AFAP1L1 NUCB2 GATA2 AKAP9 TAS2R60 PSMD4 CTSH EPHB1 KIAA0825 TANK PODXL BMP3 ARMC2 GALNT12 PDK4 EPN3 C6orf120 LRRC56 SRSF4 SLC60A1 ZNF440 ODF2L KLRK1 PTPRD ARMCX4 PHF1 DNAI3 ABCA5 ALDH3B1 CLU AKAP14 GAREM1 ZFP28 EPAS1 KLHL6 TSC22D3 TEX9 TSTD3P DNAH12 PDE10A DRC3 TCEAL4 WDR7 ZNF160 UBN2 USP54 SVEP1 ANKS6 ACY1 SH3PXD2A MBD5 ZNF830 SNX21 KCNE3 IL10RB DNAAF11 LOXL4 MAG PNISR LAMA3 KCNJ16 INMT STEAP3 TDRD6 NRG1 CCDC144A FBXO31 PTGFR FTO VMAC GSDMB CLNK HINFP DNAH5 TTC29 ATF6 KPNA7 BBS4 THAP9 MAPK15 HSD11B2 CHP2 GRM7 WDR38 EHF CNNM3 GNLY PLEKHH1 CFAP126 CAPN2 CCDC190 CEP126 CA13 IL15RA VWA7 IGF2BP3 FNBP1 GALNT4 GPRC5A MX1 STOML3 PNN RAB11FIP1 FOXO1 FLACC1 CD200 TCF4 MUC13 ANOS1 TUBGCP6 ZNF474 RAPGEFL1 FAM3B UBA7 NUDCD3 VMO1 ZMYND10 RIMS1 DDRGK1 PER2 RSPH10B2 RSPH3 RHPN2 KCNN4 DIXDC1 VRK2 RIN2 CHST9 PAXBP1 DNAH6 NUB1 ZSCAN12 GSDMD SNAP23 TMEM132C KRTAP2-3 SPTAN1 FAM149A PZP TUBA4B ATF3 EFHB CCDC174 SNX31 COBLL1 CFAP52 POU6F1 PTPN20 NR2F2 TOP3B ITGA1 TGFBR2 RRBP1 POLR2H TMPRSS4 JPH1 LRRTM2 ADAM30 DHX33 KRT18 MAP3K3 HCAR2 ZNF429 FMN1 PRPSAP2 ALOX15 OSER1 RDH5 LENG8 HECTD4 USE1 GOLGA1 CHORDC1 TRIM14 CCDC69 INTS13 CCDC125 TUBGCP3 FOXJ1 BMPR1B ALPK1 CCDC149 LRP11 UAP1 MID1 CFAP299 CAVIN2 ERICH5 TMEM67 IFT54 MAP3K19 TBX3 NAA38 TMEM242 NR5A2 CFLAR CFAP144 TNIP2 CLIC6 CFAP90 ACTN2 ERN2 AQP3 RRAGB ANXA1 HNRNPLL RPTOR OFD1 NEXN PYCR3 CFAP157 NARS1 XPC CFAP251 BEST4 LYZ CPNE5 CXCL17 SYNE1 DRC2 PLLP PPP1R9A ABCA8 POLR3C CYP2C9 PLCB4 RUNDC1 NRN1 DAPK2 ALDH1A1 CRACR2B DHX58 RUFY3 GLYR1 CCDC186 TSPOAP1 AIP SERTAD3 ZBTB16 STK32A CES4A RIOK2 ABCA10 SUPT20HL2 ITIH5 AZGP1 CFAP100 STARD5 MRGBP CECR2 RNASE1 SLC25A28 LMOD1 LDLRAP1 INIP RP1 IGSF10 TBC1D14 MYH11 BTBD8 RCBTB1 OR2A4 MEIS2 SIDT1 FAM229B LDB2 AFDN PIGR SAFB2 CCDC57 CIB1 OR13F1 SDCBP2 CYP2F1 ASB2 NCK1 MSLN CYP4B1 SYPL2 SPATA20 TENT5C KCTD6 KLHDC7A DLD PTPN6 CIMIP2B SLC9A3 IGFBP6 PSCA BAG1 SDF4 MYO1C NAV2 HLA-C RSPH1 LRRK1 ZNF324 KIAA0513 CFAP47 PARP3 MYO5C CC2D1B EFHC1 SACK1D CYP4X1 BCO2 AQP5 IFT38 SLC16A11 GTF3C5 SERPINB13 TINAGL1 CEACAM6 PLEKHG1 DNAI4 FAM107A PAX9 SIX2 LCN2 ARGLU1 FAM174A NSUN6 ERBB4 DPYSL3 ZNF652 SCARA5 MUC1 SRRM2 EYA1 CABCOCO1 PAK1 GRIK2 CAPN3 ACOT9 CAPS PHYHD1 CGN GALNT5 F3 CAMTA2 DHRS3 TMCO6 P4HTM LRRC43 MICA TMEM232 ASMTL ANKRD42 C8orf34 CCDC39 ERCC1 CLMN DZIP1 TMCO4 MRTFB SNRNP48 BCAS1 TMEM273 SLC27A1 DNAJC16 ARHGAP18 CBLB PDE4DIP SUSD1 CYTH2 SCUBE1 PROSER2 RNF128 SCNN1G NEK5 SPATA6L EIF2B5 BTG4 CKB MYLK4 AADAC AHSA1 PPP1R14A ADCY5 SP140L SFSWAP SH3BGRL AMPD3 CFAP263 FXN GORASP1 TFF3 IFT25 PTGIS CCDC171 CIZ1 TBC1D10B DRC9 CFAP65 FLNB ANKUB1 MEIS1 PUS7L FOXP2 LONRF2 WASHC2C FANK1 HID1 TMC4 KIAA0319 RIGI PPIL2 FBXO16 PRKCD LPP SPAG6 AMOT DEUP1 RSPH4A HOXB4 NXF1 KRT40 LDLR MYO18A C2orf68 GAS6 ILK FAM3D POLI ZDHHC11 ARHGAP20 CDKL4 CCDC9 DNAJC15 RNF220 GOLM1 MIER2 FMO5 WWC1 CEP72 LUC7L2 GRIK5 GIMAP6 LMAN1 CLIC2 DYDC1 LIG1 MLEC DNAI2 EFTUD2 FKBP5 SGSM3 WDR97 CTSK CENATAC ZNF569 PKDCC DHTKD1 ZFP69 DNALI1 PBX1 C2CD4B ANKRD13C CYP2C18 P2RX1 ADRB2 DENND6B ARRB1 WWOX NAA40 EGFL7 S1PR1 ARL1 TMOD1 TMEM184A SPRING1 ZFHX3 CCDC89 GBA2 TBC1D3 CLASP2 KIF27 STK33 PGM5 STXBP3 CNN1 MOB2 AKAP11 STK39 ST6GALNAC1 EML3 GNL3 CFAP206 ANKRD65 NPHP3 FARS2 CYP4F12 GMNC DENND4A AVEN UQCC1 NUP133 SRSF5 PLEKHA5 RSU1 PROM1 SMOC2 CCDC107 RBBP8NL PVR MCAM CEP112 C6orf118 GAS2L2 CC2D2B HNRNPDL KANSL1L IQCB1 ACACB SDK1 PYROXD2 CHD1 CCDC157 CFAP276 FUBP1 SLC22A4 ACAD9 PRDM8 NUDT18 TACR2 PARP15 JPH2 MEF2B ZFAND4 PMS1 DDX23 KATNIP DHRS9 CCP110 GRAMD2A CDK18 CFAP70 DYNC2I1 EPS8L1 FZD4 OR1L4 SLC25A29 EVA1C NMNAT1 CHST6 TRIP10 FAM216B ANKRD44 SELENBP1 OGA SCAF11 CFAP36 SOAT1 CIMAP1B CEP164 MUC4 ADGRF1 IFITM10 PPOX DNAH7 NMRK1 HERC5 ECHDC2 TNFRSF13C PARP12 KIF21A WNK2 EPHA2 C7orf57 CDHR4 PRKAA1 BBS1 SLC22A23 TPPP3 ACIN1 NR3C2 FAM227A MAGI2 WFDC1 SLTM POFUT2 BPIFB1 RIC3 AGPAT3 ZNF184 SLC4A11 MED13 CADPS2 IMMP2L BAIAP2 NIPSNAP3B VPS37C NFU1 ENKUR RAB28 SYNGAP1 GALC RSPH9 DNAH10 DES LRRC46 RASAL2 TNS1 DTHD1 GCNT3 MACF1 INPP5B FOSB MDH1B MTSS2 VWA3B DNAH9 SHFL SPATA6 FBXW10B EPB41L2 IFT140 CLDN7 PLA2G4C EHBP1L1 PALD1 DUSP22 CWF19L2 ADAM33 TAS2R40 MFAP1 MORN2 SORBS3 FAM131A CCDC68 NME3 AGR2 INSR PRICKLE4 SYBU MACROD2 PLPP2 MUC20 SLC12A2 CCSER2 MON1B TYW1B LRIG1 LIMS2 XRRA1 DNAH3 ASTN2 PRUNE2 ZNF207 CCDC81 FHAD1 SATB1 ABO USP48 TGM2 ARHGAP9 SCN7A FAR2 CAPN9 EOGT PPCDC PLAC8 MORN3 ADAT1 PCSK5 ANKMY1 INTS3
Column: mmc2.xlsx-Up_LCvAS_Unamp-Gene

Genes (584): S100A7A EPO ZNF534 SCAMP3 GOLGA6L6 ZDHHC21 ACTL10 SPPL2C KPLCE CA5A LIFR ARL9 PCDHB14 RAC3 KRTAP19-1 OR51A4 MIS12 LRIT3 POU6F2 PCMT1 DGKI ARL15 FMN2 PTTG1 H2BC11 OR9Q2 DEFA5 PAX3 LGALS12 M1AP OR52D1 KCNE1 IL33R ERMN TMPRSS7 PABPC3 CDHR2 BBOX1 HOXD13 SMR3B H2BW2 UQCC5 OVCH1 FANCD2 MMP27 RASGEF1C MTPN TMEM132D BUB1 ALDOB TAS1R3 MMD KNCN OR2T3 GTSE1 HOXC8 A2ML1 RAB39B LCK REG1B TUBB3 KLF14 OR4F6 HOXD10 FXYD7 PIK3C2G TREH GPR78 IGSF3 HLA-DQB2 ZNF551 TRIM64C ARFRP1 PMEPA1 DEFB127 GJA9 LCE4A GPRASP2 SIM1 TRIM73 WSB1 GJB6 VANGL1 SH2D6 ZSCAN4 MAGEA8 C10orf53 FLRT2 KCNH6 TAAR1 SLC37A2 OR10H2 TFF2 HOXA10 HOXC6 TAS2R31 OR56A3 OR5M10 C4BPA ZNF680 TMC3 BRD8 KCNK12 NAB2 B3GALT6 ZNF169 HPS6 DLGAP3 PPM1J TH ADGRE1 GOT1L1 HMGN3 BEND2 CD19 ALG3 ASPDH SLC35G5 OR2D2 CHGA TAS2R39 CALHM3 SLC5A11 C6orf52 MAGEE1 CPXM1 ATP2C1 QDPR DCANP1 DSE PRDX4 LCE1F KCNV1 SPHKAP HROB SYT7 EIF2B3 SPRY4 PSAPL1 UTS2R OTC STX1B SPIN4 ROPN1B PITX3 MGST3 KRTAP12-2 VASH2 CD28 OR4A15 HLA-A PCDHB8 GIMAP1 KCNK16 KLK2 MAMLD1 NCKAP1 H4C3 H2AC16 NPY1R TERB1 UBTFL1 CALB2 MTNR1B OPN1MW2 MANSC4 AMPH STRAP CDC27 AHRR CORO2B MYCN SEZ6L2 NDRG1 IL7 HPRT1 GSDMA KRT73 OR5A1 GPHA2 SNTA1 ALDH9A1 OR4X2 RGR SYNPR LCE3A CDH22 IL31RA SLC38A1 MOB4 TRPM1 TREML4 TAS2R38 CMKLR1 C1QL2 SPO11 KISS1 GRIA4 GAGE1 IL18BP RTN2 PRAP1 PCDHGB3 CPZ OR10X1 CCL26 SPRR2F NUDT2 FOXR2 CARD18 HOXC9 PTCHD1 LCTL FAM151A DNASE2B HBM RALBP1 DACH1 TGIF2LX KCNE5 PITX2 TTC36 ATAD3C BOP1 POU3F2 CLEC4G PURA CALHM6 FSD2 CALML5 CALCB KLHL38 CSKMT LCN8 NAPSA UGT1A7 ZNF273 OSTN CERS1 OR5T1 TBC1D26 UXT NBPF6 IGFL1 ZNF222 SLC35G3 ZNF285 CELA1 FJX1 BLM SDR9C7 TENM2 SLC17A2 RHCG FGF12 ASCL1 SERAC1 PLPP4 PRM1 SMYD1 CHRND GCGR CDC7 PPP1R14C CPA6 TKTL2 DCT RAD51AP2 GLRA3 CHI3L2 DEFB109B TEX12 PCDHB16 NIPAL4 FAM47E SPZ1 NALF1 SHBG OR4Q3 CAVIN4 GPR173 HCN1 CORT FBXO24 SLC35D3 MPZL1 PLEKHG4B DNAJB8 AADACL2 WFDC13 KCNJ11 CIMIP2A KIRREL3 ISM2 MRM3 GDF1 OCM SPRR2G CREB5 STAC2 ZNF732 PCDHGA7 PRODH2 HOXD12 METTL8 UPK3A MSC PLGLB2 OR6X1 TAS2R42 CCDC169 SPATC1 CILP2 CEP44 OR5H6 LGI3 NDUFB6 TLCD3B HP BRCC3 ERH TRIM50 SPRR2D TATDN1 PPIA JAKMIP3 ZIM2 TSBP1 FABP7 ACOT6 SLC5A9 ITPRIP BPIFC PSG3 PRR23A OR2Y1 TMEM233 ZNF763 KRT85 IFNA14 BNIP3 RALA LIPN C19orf38 IPMK EFCAB11 GYPA GRIA3 TRIM52 SCN2B KRTAP21-3 AGFG1 OR13H1 LHX2 LHX4 LCE3D TCFL5 RRS1 TMEM184C H2AC15 FLG2 PKHD1 LY6G6C TIMELESS POM121L12 CREG1 FERD3L MT1H ATP5MK WFDC12 LRRC10 HOPX HILPDA WNT1 OPRM1 RTP2 NXT1 HTR3C HOXA7 FOXG1 HSPB3 CELSR3 SLC2A7 CLPSL1 ARL5A COL2A1 OR5C1 GP5 TAS2R10 NBPF4 TFAP2D PIGX IFNA13 DUSP21 PAX8 DPPA5 MC2R OR9G4 ADAMTS18 RNASE3 AMTN SH3GL3 RPL37A OSTC CDC14C SLC27A6 RBMXL2 KCTD8 DPH7 TRIM60 LYPD5 PVALB IL1A TLK1 C1QBP SAPCD2 FRG2C CRHR1 DEFB129 RSPO3 AVPR2 KRTAP3-2 DLGAP2 FGD1 AFM TRIM43B BLOC1S2 ERVV-1 ZBTB32 WNT11 CELA3A CHRNG RIMKLA ADAMTS4 COL22A1 OR5B12 RBP1 PPIAL4G FGF19 PLA2G4D PKM GLIS1 PNLDC1 RASSF10 UBAP1 ACBD7 FGF22 HPDL IRS4 LCE2A PRR23B ZNF729 RIPPLY1 BTBD18 H2BC3 TTBK1 CXorf49 ADORA1 RPA2 SULT4A1 TMTC1 TADA1 KRT81 SLC25A48 TMEM45A PPCS COL13A1 PPP1R3B ZFPM1 TSHZ1 NR2E1 ANGPTL4 RWDD2B IRX4 PON1 PDGFRA ARID3B SLC8A1 CLC C19orf73 PEX39 ARL5C RTP1 SLC22A7 LIPG CCNE2 INA CTRB1 RPL34 CLDN22 APOOL ASPHD1 ZNF215 DMKN OR6F1 DEPDC1 C1QA GRM3 TBX15 NCAM2 LY6G6F MRGPRD ARL17B NHLH2 HLA-DOA PLA2G5 CNFN NPR3 KRT26 MMP9 GABRA4 TCL1A EBPL THAP12 OR6B2 ZFP90 GUCA1B ZNF738 RGMB CYLC1 PPIAL4C BLOC1S4 SLC9A5 HEXA UBIAD1 CASP14 SPMAP2 H2BC13 TCL1B TRIB3 SPTSSB OR14I1 SLC51B RPRML PXMP2 RGS13 SNX20 MIA2 SCML1 P2RX3 CPNE9 EXD1 MSL3 ADIPOR1 DEFB118 GABRG3 MAEL GARIN5A GC KLK8 C19orf12 ASCL4 SBSN OR5H2 HES3 CA14 IFNA16 ST8SIA3 CCDC197 TMEM59L OGDHL TMSB15B DALRD3 MOGAT1 POU5F1B RPP21 NACC1 JPH3 GOLGA8S FN1 KRTAP19-6 PRSS33 HK3 MAFA OR51Q1 TMEM70 DEFB130A ABCG5 SPRR2E CHAT GUK1 CKLF FAM131C GUCY2D
Column: mmc2.xlsx-Down_LCvAS_Unamp-Gene

Genes (926): FOXD4L6 KRTAP2-1 ZNF469 HMG20B OR51F2 ATP5MGL OR5M8 KRTAP5-11 ARK2C GPR87 TM6SF1 ATOH7 RXFP3 CLDN24 OR4X1 RSPH6A TRPV6 DCLRE1B KCNF1 OR2T6 CEBPZ AQP7 ZNF709 FADS6 KRTAP3-1 KRTAP5-3 OR52I1 TRIM21 SLC25A38 HOPX SLC47A1 OR13C5 GAGE2A TAS2R41 ADRA2C OR5H1 ERVV-1 ARL5B FOXE3 NOG OR12D3 OR5L1 FAM236A RFPL1 PCDHB2 SLC38A5 CIMIP5 KCNA5 LETMD1 C9orf43 SPAG4 APOBEC2 ITGAM DEFB124 CCDC14 KRTAP2-4 GPR6 OR2T27 CCL3L3 RNASE13 OR1S1 PLP1 SPATA22 BANF1 KIF26A PPFIA3 OR13C3 IL18R1 SNAP29 IFITM5 NUP210L TCP11 OR52L1 MMP11 LITAF SSX7 CHML ZNF124 CTDNEP1 B3GAT1 TMEM158 ZIM3 H2BC5 C20orf144 PLOD3 CD180 OLFM4 RIMBP3B LTA4H NOL4 ZNF287 POTED KRTAP7-1 OTX2 POU5F1B IGF1 SLC18A3 KRTAP24-1 OR9G1 COL8A1 TAAR5 SH2B2 C15orf62 S100A6 OR3A1 CFAP61 GGA2 OR6B2 ZNF705G PABIR3 ERAS RAB40AL PCDHGA12 C6orf141 TAS2R38 CHRND OR52I2 OR10Z1 OR8B12 MRC2 ACRBP AJUBA EDARADD UHRF1 OR2S2 ASPNAT NHLRC1 POSTN PLK3 TCIM CRIPTO3 OR5D14 CCDC184 GGT1 OCA2 CGRRF1 ACTRT2 RNF186 SMR3A QRFP ABCB11 KLLN KPLCE FRMD6 OR4A47 ZBED1 HOXA1 TAS2R9 NEIL2 MYO7B PNKP OR14I1 OR6V1 SRSF1 COL5A3 CCHCR1 DIRAS3 FGF21 FOXB2 P2RX6 CFAP77 ZNF530 ZCCHC13 HPS6 THADA OR6C65 OR2B11 PRELID1 MAGEA2B SPIN4 LCE3A SPATA31C2 LEP OR1D4 CDC14B OR4D6 KRTAP26-1 SLC17A1 PBOV1 TXNDC8 OR6C68 MYH8 GADD45G ARHGDIG KRTAP21-2 FAM220A OR4X2 TMEM14A EDC3 OR51A4 SLC22A11 KCNE5 OR11H12 PGBD4 PRR23B SUGP2 PCSK6 INKA2 RAB6C OR9A2 EFCAB11 OR11H2 ALG14 P3H3 CDRT15L2 RSAD1 ESCO2 VN1R2 ZSCAN10 NPTN OR1J1 APBA2 KRTAP19-7 OLFML2B VSTM5 CYSLTR2 DGKB OR1L1 G0S2 IGHMBP2 MC4R NBL1 FAM163A NDUFA12 RDH8 CAMK2N1 C22orf39 TAS2R5 ALOX12B OR11G2 NUDT19 OR2G2 GPR142 OR10G4 IL36B TRMT9B TAFA5 HPGD H3-5 SMR3B MALL ZDHHC24 OR1I1 IL22 CNTNAP3B THBD APOE KLF14 OR10G7 NINL HSD17B14 KLK10 PLD3 SLC25A27 DENR IL1R2 RNASEH2A CPLX1 DIABLO PCDH10 OR51S1 OR52A1 SORBS1 ZBTB22 EIF2S3 ASPG MMP25 CNNM4 GALNT12 MALT1 NANOS1 COL6A2 CYB561D1 OR10H1 OR2AE1 FNDC10 SLC7A7 NDN OR1Q1 C1QB CSNK1G3 SCUBE3 NR2C2AP OR6K3 MEGF10 ALOXE3 POLR2J2 OR7G1 OR5P2 CAMK1 CT55 WWC3 OR6C4 SPON1 CALHM4 ALPI KHDC1 KLHL26 KCP GJD3 FGGY ASB12 GPR119 CALML5 HCAR1 OR1A1 LUM SH2D6 AKR1C1 OR5K1 HBD CAVIN3 OR7G2 WNT5B CRIP2 CLCNKB DEXI OR13F1 OR1N2 SFTPA1 SERTAD2 ZSWIM8 USP17L5 OST4 TUSC1 OR7A17 ADRA2A TLR5 APOC1 FBXO41 LARGE1 GARIN4 C2orf76 KRTAP19-2 SIGLEC5 OR4K2 NKX6-2 EFNA3 SPATA31F1 OR51V1 PMS2 OLIG1 IPCEF1 OR6C2 OR5J2 GRWD1 IFNA14 OR4N2 CALML3 GLTPD2 LBP TMEM272 COLQ TRIM54 HTR1D KRTAP10-5 NPBWR2 ARMC1 TCEA2 NOD1 SLC25A33 GUCY1A1 ANXA2 OVCH1 RAB4B ZNF670 MYEOV RPA4 RAD54L OR11H1 P4HA2 MLIP LYZL4 DCAF4L1 ERICH1 C3orf22 PODN LGALS4 CHD1L RHOQ TMEM229A CA4 AKAP17A OR6K6 UNC13D OR13C4 OR6S1 OR56A1 COL4A1 CLEC11A SYNPO LRRC30 OR5H15 TBC1D16 HOXC5 KRTAP10-6 OR4K15 OR1E2 CACNA1G ZNF554 HSD17B8 DERL3 OR1E1 OR4D5 MTMR11 CITED4 OR4D1 TFAP2E FERD3L GPR35 COL3A1 SLC22A25 MPP1 AMER3 ABLIM2 MTRES1 SUPT20HL2 SDC4 MAGEB4 ZNF503 OR2F2 PPP3R2 CD276 RFLNA PPIAL4E OR8B4 GRIP2 ACTL9 IFNW1 FGF4 OR2A14 EFNA1 HECTD3 ZNF300 RPE65 IFNE MID1IP1 TSLIG3A TROAP ACOT6 GLYATL1 IL1R1 NEURL1 ZNF98 INSYN2B TAAR6 CTSF SAPCD2 KRTAP19-4 UNC5C COL4A2 PRPS1L1 TNS3 FOXP3 PLB1 CD300C OR8B2 SPIC HGFAC SLC9A5 ZNF79 TAF8 CCR4 CCDC34 OR56B1 TAGLN SPATA31C1 CEBPB SEC31A MAGEA4 CFAP68 FIMP1 RGS5 NACAD APOBR WDR3 MAGEA2 CLDN8 CHRM4 FGF16 SLC38A3 HIPK4 NOX4 COQ5 LY6G5C MAP3K8 FMN1 OR1D5 FOLR1 IQSEC1 BHLHE22 ALPP ZNF682 KRTAP10-8 DNAJC18 PABPC1L2A ZNF222 OR10T2 C5orf46 CATSPER4 RNASE7 SPRR2D OR56A3 TFAP4 KRTAP2-3 OR51M1 CHST13 HINT2 APC2 EBLN1 F8 TEDDM1 PRSS48 TMEM17 KLK5 LONRF3 VSIG8 PIH1D1 OR1D2 OR14C36 OR5D13 RPS24 PFN4 GPR179 POM121L2 LCK VCAN CD44 NTPCR P2RX3 OR13D1 OR3A3 RNF133 HRH3 RGS4 GOLGA6C KRTAP1-5 TIMELESS OR4N4 LDHAL6B OR52N5 SFTPA2 CCL8 OR2M3 PLA2G1B TMEM169 DCDC1 KIF2B PDE6B OR10H5 OR4K14 PPP1R3G DEAF1 SOX11 PLIN2 SPHK1 HELT SEC14L6 H1-7 OR10P1 ZNF22 OR10G9 OR8H1 ZNF557 KRTAP5-6 PLEKHH1 NFKBIE UTP15 KRTAP10-1 MT1G USP19 OR7C2 KRTAP10-2 NLRC4 OR5M3 TAAR8 PAOX PSAPL1 KRTAP10-4 REG4 ITGA10 OR4P4 H2AC1 IFNA1 OR6X1 HCAR3 OR13C8 TIPE3 EMILIN1 OR4B1 UGT1A9 THEM4 FOSB OR4L1 NKAPL CCER1 LEFTY1 BGN OR9A4 F2 INSM1 THBS3 LIN28A MAP1LC3B2 TAS2R39 GPR45 TDRD1 OR4F17 TAMALIN IFNA5 ZNF662 KRTAP6-3 IFNA13 IPPK APOM MZT1 RNF148 GPR150 GTSE1 OR5B2 H2BC1 RPL34 ATL1 GNPNAT1 FOXD3 ABHD1 ZSCAN25 UBASH3A OXCT2 OR5B12 GARIN5B SLC25A52 SLC30A1 IFNA21 OR2M5 OR2Z1 SH3GL2 OR4C12 TINF2 SKIL ADRA2B EVC MERTK ATP5PF SMIM3 H2BW2 H1-0 ZAN OR12D2 SPATS2 AHR SNED1 SCAMP3 MFSD6L GRB10 OR2AK2 CPAMD8 CYP4F8 NKAIN3 SERGEF FAM110B FAM43A SLC4A3 STH GPR148 OR1L4 MT1H MATN4 IZUMO1R RPAIN NLRP13 POTEC DMKN MYH6 FOXL2 SPATA32 NPY1R ZIC1 APOB MPPED1 PFN3 CRISPLD1 NPVF KCNJ8 CALCR SCD LRRC73 OR5T3 SCGB2B2 C1QTNF12 OR8D1 LCTL LRRC10 TEX55 APAF1 OR6F1 PCDHGC3 ERICH6B TRIL ESR1 ASB10 OR52E6 OR13J1 EEF1AKMT3 AARD HDDC3 VPREB1 ART4 SYCE1 EPCIP SSTR4 PRSS8 MELTF OTOR SPTBN5 WASHC4 UGT1A7 TRAF2 TMEM150B KRTAP21-3 H3-4 ZNF534 GYPB HPD ADAMTS10 CAPS2 OR1L6 SUPT4H1 MT1A VSIG10 OR56A5 LENEP AGPAT4 COL6A5 TAS2R19 CD79B GRAP OR5C1 CCDC28B ZAR1 OR11H4 KRTAP15-1 NMBR OR6T1 CCL7 FBXO4 LYZ SOWAHD PARVB TRIM72 UFM1 PAQR9 PHLDA1 SPRY4 OR5B17 ANGPTL7 SUMO4 ADGRL3 OR10R2 TBC1D12 SFTA2 ROBO3 TAL2 HAUS2 OR51G1 MAS1L HDGFL1 GAGE12H OMP CD300E FZD7 H2AC14 WDR59 KRTAP19-6 OR2W1 OR2AG1 TLX3 IL24 OR10X1 CMTM3 KRTAP20-3 CLDN4 PAPPA2 SHANK1 MT1M LIFR A1BG ZG16 SYCP2L ZNF705D OR51G2 OR14A16 KRTAP4-7 OR5H14 SH3GLB2 NOL4L OLIG3 KRTAP8-1 CIDEC KRTAP25-1 CCIN CSAG1 OR5AC2 LCE3E OR1J4 IFNA16 IFNA10 MEIOC IER5 IL36RN FOXR2 FOXD2 KIAA0408 IGFL4 OR5D18 COL23A1 PSD FAM43B OR3A2 PDIA2 SLCO1C1 PTGER1 OR4M2 KLK3 TOMM40L MBD3L1 ZNF44 SCP2D1 HSD3B2 TFDP3 OXER1 LCE3D OR9Q2 REP15 ATXN3L IGLL5 AVIL ZNF687 OR2K2 ANGPTL2 EIF5AL1 S1PR3 SNX32 TESK2 OR10AG1 GOLGA6L1 OR1J2 BTNL9 PRR9 ZNF33A C19orf73 NME1 FAM169A C1orf122 OR51B2 STUM TFPT SLC17A3 SLC25A18 NR5A1 OR4D10 ZNF254 PLPP4 OR10H3 ASPDH VN1R5 LY6D TMEM174 DMRTC2 BRINP2 C11orf96 ZNF517 OR6N2 SPINK13 RHEX KRTAP19-8 TMEM39B ACADS OR5K4 RHEBL1 CLIP2 EBP TMEM185B RTL8C SLIT2 ALCAM OR51L1 HSPB3 TM2D3 KLK6 CCN1 OVGP1 NCOA4 POM121L12 OR4C46 VPS13B CCL3 DRD5 MMP12 ELAC2 GPRC5A UGT1A10 OR6B1 KRTAP6-2 POU3F4 GABRG2 ENTPD3 NAPSA PKLR MRPL12 OR2T3 OR10Q1 OR2D3 ITGA11 ZNF133 CATSPER1 OR5AP2 KRTAP5-8 H2AJ ZFYVE28 OR4A5 LIN52 OR2B3 PURG CCDC54 SLC14A1
Column: mmc2.xlsx-Up_LCvAS_Amp-Gene

Genes (324): ZNF142 TIAM1 ALG1 CCDC24 P4HTM CDC40 DENND1A FOXJ1 DTX3 PLLP ZFX TMEM132C EHBP1L1 H2AC21 TEKT1 AMFR RASSF7 FAS DCDC1 TPX2 TMED8 HK2 CDHR3 SEMA3F MAP3K1 ARMC8 SETD1A LIG1 INMT VRK3 ZNF615 LIN7B CFAP47 CEP162 SLC17A5 ALDH3B1 CPT1A TSPAN17 MMS19 GTF2H5 DRC1 LRRC43 ACAP2 KANSL2 CES2 IPO13 TK2 GPATCH3 TBC1D9B NEK8 CWC25 NAAA ECT2L TRAPPC10 SIK3 KANSL1L SNAPC3 SON ODF2L COPB2 PAX9 LPAR2 PRPSAP1 DEK HEATR5B ARF5 GRM7 PIK3CG RPS6KA2 DENND1C DBF4B IGSF6 TMEM232 PRR29 TSPAN6 SLC4A11 BOD1 ZCCHC4 PYGB PRSS12 AKT2 HIPK3 TENT5A GRB14 TNRC18 SMARCA4 HPS3 BAG3 TRPM4 HLA-C GLUL TLCD2 SRRM2 FBXL12 SYMPK PIGR WDR49 TADA2A MYBBP1A AP1G2 IFIT3 RILP BPTF COL4A5 EPN2 SPAG5 MAPK15 PACRG ICAM5 GPHRA HCLS1 CSNK1D MTX2 DZIP3 ADPGK POMT2 HMCN1 DPY19L2 TTC16 CAST DCTN4 TARDBP WEE1 FAM50A PPP4C ACSL3 LRCH3 POLE TRIM22 CPLANE1 SPICE1 THOC5 DRC3 EXOSC4 BCLAF1 FGF7 ZNF383 CELSR1 PI4KB PROM2 ZXDC BTBD1 XPC GZMB CC2D1A SUPT7L TANC1 MOK NR4A2 MEPCE CADPS2 TJAP1 DRC11 PEAK1 DYNC2H1 C1orf21 INPPL1 MKNK1 YKT6 ZNF627 LDLRAD4 DOCK1 GRHPR ERN1 SRSF11 GUSB SIN3B BCR CFAP45 BAD BPIFB1 PLA2G6 SLC12A6 ZNF200 ARHGAP8 PLAAT4 CNGA3 BTG4 NBEA BTRC CIMAP1B ST6GALNAC2 ABHD4 TMEM140 IFT38 SFPQ RETSAT DNAH12 RING1 LYPD6B VCP EIF2AK2 SIRT3 ATG4B GRHL2 JMJD4 CEP104 AGO2 ODAD2 CFAP74 MAP2K3 MTOR FAM53A SLC44A4 IRF6 NFE2L2 SP140L PCYOX1L FTO MDN1 JADE3 FANCD2 PARP14 DNAI1 TTBK2 FBXO31 SRCIN1 ZBTB11 HSPA4 IFT140 GARRE1 TSC22D1 DHFR ZDHHC11 SEPHS1 NMT2 LIMK2 KHDC4 LIN7C TACC2 SLFN13 PTPN4 PRDX5 SDK1 CFAP157 MIOS BLTP1 CASZ1 IFITM10 DNAAF1 CXCL17 CCL19 PINX1 USP10 ARRB1 PLCH2 SMPD3 TAF1C EFCAB12 OSBPL1A RIBC2 PLCB4 DTX4 CCDC40 OGT DTD1 ERCC3 BCL6 DNAH9 ACVR1 PHYH LMF1 TMEM106B HNRNPLL FMNL3 MOB3A NR2F6 CFAP206 CYP4V2 EYA1 PNN ARL1 DNAAF3 TRIP12 RPGRIP1L PDCL CDK10 DNAAF11 CTPS1 SAMD8 BDH1 DGLUCY SLC2A3 CFAP97 STK39 SPAG17 GFOD1 FAR1 SHFL RSF1 DIDO1 RFX3 LIAT1 TMEM184A DNALI1 WFS1 ARHGAP33 ACR DLD BST2 CFAP299 KLK11 ASB6 CXCL6 YBX3 CYB5B SH3BP4 HDAC4 IFT122 STOM MID2 TRIM66 GTPBP1 PHF6 PRPF39 NXF1 DNAAF5 SERINC1 RP1 NGRN IFI44L DNAI3 CFAP43 DDX6
Column: mmc2.xlsx-Down_LCvAS_Amp-Gene

Genes (613): KHDC1 MALT1 JAKMIP3 OR2D3 MBLAC1 CNTNAP1 FGD1 LGR6 TMEM179 PRKCI ELL CTDNEP1 DDX18 SHC2 PPP1R3F PLAC8L1 OXER1 CNNM2 SLC6A17 KCNMA1 ZNF875 MYO18A KIF18A BTNL9 AXIN2 PHLPP2 PFN1 QTRT2 GINS4 VEZT DAPL1 NSMCE3 RSRP1 GPALPP1 YIF1B SDE2 LCE1B ACSS1 PTGR3 PLAGL1 RASA1 OLFM1 FBXO41 H3-4 PRRT1 EOMES CDKN2B ADHFE1 HOXD9 MAGEA2 MYO10 KCP KIAA1549L ANKDD1A PTX3 ZNF703 HEMGN RPL31 UTP18 MRPL54 TTBK1 AKAP13 PLPP2 LINS1 GALNT12 EBF4 FERMT2 DNM3 TCIRG1 ZSCAN10 OR2B11 SIGLEC16 RGN TMEM86B SLC25A15 ZNF346 KRTAP1-5 AVIL DLK1 AGK LRRC61 IP6K1 HMG20B RIPK3 COLGALT1 GRIPAP1 FAM110C CCL7 RTL8A ITIH4 KCNK15 SPATA31C1 MAP3K6 SLC38A11 ARHGAP12 HAUS2 FHOD3 TSC2 ADGRL3 CEP126 MPPED1 CCAR1 CARTPT MOCS2 TMEM272 SOX8 OR52L1 WNT3 MCMDC2 MCM7 ANKRD26 SLC25A32 ZSWIM8 GAGE2A ACADS PRICKLE3 DCLK1 IRAG1 BNC2 NCAM1 ZNF597 SLC30A7 CDK18 ARRB2 GALNT18 IGFBP4 PHKG1 MYEF2 IFNA16 LOXL1 RFPL1 COL6A2 POLR3E HINT2 TG IFNA5 THEM4 CAPZA3 GSTM5 TAS2R10 CDC42EP2 GARNL3 DCDC1 UGT1A10 SERGEF MYO16 POFUT4 FRMD5 CST1 FAP ATOH7 SH3GLB2 ZIM3 TEK USP5 SUMO4 WDR82 MN1 PPFIA3 TMEM174 SIGLEC6 OTOP3 SLC30A6 ALKBH4 FMN1 DIRAS3 GHRH RAP2C SLC9A5 AIF1L CFAP77 LDLRAD2 MERTK PACSIN2 SLC25A27 OR1D4 NUP58 SPON2 DNER TBC1D17 PKP4 TMEM255B AP5S1 SMPD2 ZFYVE21 OLIG1 CLEC12A VCL AGAP1 BEND7 PMS2 SERINC5 AQP7 ZSCAN32 ZNF22 OR10AG1 GGT7 MLKL DNAJC18 DNAJC24 TNS3 SLC25A17 OR4X2 EXD3 AP2A2 COL22A1 DCAF4L2 KATNB1 MTMR4 RCCD1 TMEM234 KLHL26 MYO3A APOB OR4M1 TMEM8B AKIP1 SH2D3A GP2 TARDBP METTL21A GANAB FSCN1 POTEF PLA2G4F OR2F2 ABTB2 N4BP2 NFATC3 OR6B1 ECSCR KLHL3 CC2D1B TMEM204 LPL OR10P1 PLEKHG4 OR7G2 LIN52 USHBP1 VWA8 EDARADD PER1 OR5D13 HDAC1 COL5A3 EML5 PAQR7 ISYNA1 AP3B2 PCK2 SS18L1 HIBCH PATJ RRM2 SPAG4 PARP3 KRTAP10-4 IL12RB1 TXNDC8 ZNF670 CARD8 ZNF626 FAM110B FRMD4A BARD1 PPBP ZC3HAV1 ADAMTS13 ESR1 TRAF7 BUB1B EXOSC9 DOCK5 HDAC6 SNAPC4 RBFOX2 KIFC3 ORAI2 F8 PTCH2 CALHM4 OR11H2 ADAT2 EFCAB6 CSRP2 ZNF438 LRIG2 EEF1A2 ERVV-1 TNK1 UCHL1 OR6F1 EPHA4 ZFYVE27 TNS2 TFAP4 ATP8A2 ADISSP MAGED4B LRRC24 OR52I2 RIMS2 GADD45A ZNF879 SCAI ERH CAMK2B CD63 SCP2D1 CSPG4 MCC IL4R ACP6 OR52I1 ZMAT3 RRM1 ZNF23 STX17 MTX1 RBPMS2 NHLRC1 SUN2 KLHDC8A ADAM23 TCF7L1 SCNN1A PIK3CA GFOD1 SLC38A10 FIGN IL22 KYAT3 RAB40AL ALDH18A1 CFAP61 NLRP3 OR6B2 B3GALNT1 NOG OR7G1 HCFC1R1 SINHCAF XXYLT1 HABP4 PCNX3 ZNF554 KBTBD2 ADARB2 PCDHB6 ACSL1 FRMPD1 CRTAP CRYBG2 SDHAF1 THRAP3 PRDX1 FUT1 BHMT2 MSMP WDR27 CETN1 CHGA KRTAP10-2 ZNF503 ALDH1L2 BRSK2 NPHP3 POSTN CNRIP1 APOM SYT8 UFL1 OR5H14 MAGEA4 KRT72 RTN4 ST18 ELOVL7 CNKSR3 PLP1 RNF39 C18orf32 NEURL1 THY1 COL18A1 H2BC18 OR8B2 NPAS2 GALNT14 REXO1 DTYMK CENPT EP400 OAZ1 NAPRT CASKIN1 ATPAF2 OR10H5 ALOXE3 PTAFR FNDC3A ACKR3 PDP2 GIPC1 MAP3K14 BGN DSCAML1 ENO2 TARBP2 GJD4 BASP1 KRT16 PLOD1 TMEM132A CD83 LRRN4CL GNL2 SNX13 BMAL2 ZNF816 THBS1 TP63 DEFB124 ACRBP CENPH PLCXD2 CHMP5 CPE GRIK3 NRBP1 SERINC2 ZAR1 LEO1 TSPYL2 RSAD1 OR13D1 LRRC73 DDX10 LCE3E CCDC183 CENPU HNRNPL LMTK2 SEMA6C RASD1 OPRPN PTPRF DOCK4 NT5DC2 OR5D14 GNG11 HOXD10 OR5J2 PRR22 TSPY1 CDRT15L2 OTP DDX55 BOP1 PKD2 MTCL1 PIK3IP1 SIPA1L3 RRAGB TTC19 PON3 PTGER1 HECTD3 PRG2 ZNF629 ENTPD2 PFN4 MAPK12 ITGA9 ZNF487 CST4 CRABP1 TMEM175 OR51T1 AMPD2 SCARF2 CRMP1 ATP2A1 SHC4 MFSD6L EVC STUM PCDH10 TEDDM1 OR10H1 NACAD IMMP1L DNAH11 ADPRS CTAGE4 QRFP FNDC9 KRTAP10-5 SFR1 CSKMT ONECUT2 KCNH3 LY6G6F ZNF747 LOXL2 TRIM72 PHF21B ZNF658 KANK1 ASPSCR1 F13A1 NR0B1 CAMSAP1 MORF4L1 USP19 CDC34 ZNF671 CEMP1 NR4A1 ZNF560 CEP350 CGA C3orf80 IL17RE PAM PDE8B AMER3 IER2 MAN2B1 KDR RRM2B DNAH6 OR1L1 CKAP2 SLC6A1 CSRNP2 FOSB LCK DQX1 ZNF280D CCDC13 MECP2 DGKG GATM ATP2C1 P3H3 ANO1 SUPT6H WNT5B CATSPERE ENPEP TEX55 PSME1 KRTAP5-8 RHBDL1 VIL1 PRAME FBXO16 ASB10 SOWAHD SLC22A25 ZNF347 C2CD4A CPPED1 ADAM19 ZNF517 GSAP DCLK2 SPTB FARP2 ABTB1 H2BC21 OR7C1 NLE1 CCN1 OR4P4 RFESD CGGBP1 SRSF8 PROB1 KRTAP10-6 COPE BRCA1 SERAC1 IZUMO1R KALRN DCAF4L1 TMEM130 CLCNKA CREM ZNF317 MAP1LC3C RBM41 C22orf39 TMEM253 TRUB1 SYP PITHD1 MAGEA2B TPH1 TESK2 ZBTB46 ALDH9A1 GADD45G SNED1 MRC2 APOL3 TAAR1 ENTPD4 TAS2R39 ZNF133 SPATA12
Column: mmc2.xlsx-Up_ACvAS_Amp-Gene

Genes (604): ACLY SDF2 SOAT1 ZNF200 KIAA0319 PDCD6 ALDH4A1 CEBPD PARP14 SND1 CCDC142 TAF1A ZBTB4 LIN7C SP1 FCER1G IFITM2 CCDC107 H4C12 ZNF808 OSTC SCIN WDR45B CCDC43 SERBP1 RPGRIP1L FNBP1 EXOSC4 CHKB PKP2 GRM7 PITRM1 POLE PSMG2 YARS2 HLA-DMA ARMCX2 ARHGAP32 TFE3 SMCO4 JADE3 RBM25 ABHD12 RALGPS2 KIF6 MBOAT1 NHLRC2 CDC26 SMARCA2 NISCH ARID5B IQCE SAMD8 NHERF1 CWC25 GON4L NKX6-1 KPNA3 PPP1R11 CD8A ANAPC1 ATP12A MRFAP1 PHYH PLLP TMEM127 ST6GALNAC2 TMA16 GABARAPL2 PLEK2 VWA5A PPIL2 PRR14L STIMATE ASB6 RAB10 TSPAN15 KANSL2 TTC7A USP2 CNGA3 HCLS1 YY2 KIDINS220 CALM2 IRF2 GTF2A2 RXRB MCM3AP HIPK3 BTRC CFB DERA LRRC18 BTBD1 RAB35 NAA60 NRDC GARRE1 PDCL SP140L GANC CAPRIN1 PPT2 SON LRRC49 ZFR PSENEN TWSG1 CFAP47 GOLGA4 CCSER2 RETSAT TRIP12 SREK1IP1 DNAI2 TK2 PI4KA IFIT3 MOB3A AMFR CERCAM POU5F2 SFXN4 INPPL1 WASHC2A TBC1D9 TMEM106B ZNF383 LAMTOR5 CERK DOK2 SPTLC2 PRMT2 GBP4 USP10 AFG3L2 BCAS1 ZIK1 MOK ZBTB10 SH3RF3 EIF3H USP25 RSAD2 RTN1 ZBTB11 ROCK2 CCL11 PROM2 GRB14 SMIM14 RC3H1 PTPN4 PLEKHM2 DCAF10 ZNF8 SULF2 TMEM232 POGZ ZDHHC11 ARVCF TEKT1 DNM2 TRANK1 MIA2 PRPSAP1 IFI44L IQGAP1 CDC40 GRHPR KHDC4 CCDC106 H2AC21 IKZF2 TBC1D13 NGRN RCAN3 ARF5 DEK ATP5F1A GLB1L2 SS18 LIN7B TNFSF10 IGSF6 STARD5 DNAAF4 BST2 KLHDC7B CP HLA-C MAP4K4 IDH1 COP1 EEF2KMT ZC3H15 C8orf82 POMZP3 CYTH4 DHX32 H4C11 VCP FBXO31 HYCC1 STPG1 HYAL2 ZWINT IWS1 PINX1 NFKBID ZDHHC5 FNIP2 TOMM22 NR2F6 DNALI1 VGLL4 AK9 JMJD4 MAP3K5 ADPGK CCDC125 TCF7L2 TMEM98 CHD4 TIAM1 FAM193A CHPF2 HK2 URGCP MAPRE3 LGMN SCFD1 CES2 MUC13 ZNF777 GFM2 MYORG TMOD3 SLC17A5 ZNF672 PHF5A FASTKD2 GPATCH2 PDHA1 FANCE PRKAR2B GLRX RLF CELSR1 LANCL2 GTF2H5 TSPAN6 CTPS1 GSR RECK C6orf47 SIRT2 RRAS2 AP5Z1 PYURF OR52K2 DIDO1 ACSL4 NEK8 MIOS LANCL1 ICAM1 TRIM2 SYDE1 ZNFX1 CHMP3 RASSF7 MAP3K13 SLPI TBC1D10C FAM53A TMEM135 WWP2 TIMM10B OAF HDAC4 SAFB SBF2 RAB2A PSMB9 B4GALT2 FNBP4 ZFHX3 SLFN13 TMEM140 FRS3 SLC4A4 LEMD2 PI4KB MTX2 PRKD2 AHR CXXC5 ATF2 RASSF9 IFT140 DDX6 CUX1 TXNL1 TCF3 RHOV ITPR1 CFAP97 ARHGAP10 CUL4B RSL24D1 ABHD4 SAR1B CD84 ERGIC1 COMMD1 CCT5 TSLIG2 PRPF38B PSMB2 SLAMF7 MRPS18A FAM111A SRPRB MTNAP1 DOK4 AKAP9 DGCR2 KDELR2 CLEC3B SCAMP2 PHIP CCL15 PIK3CB ANKFN1 ULK2 GPX8 SEC61A1 RSF1 LUZP1 FAM228B LIAT1 FAM174B DROSHA ARL16 MID2 PTPRU KIAA0040 RASSF4 FHIP2B NFE2L2 EIF4EBP2 TSPAN8 ZNF552 GNL1 TYROBP EPCAM SAT1 RBM15B PICALM PTCD1 DPAGT1 CPT1A PCMTD1 YJU2B SARAF SLC33A2 ZC3H18 UBR4 SIPA1 TAB3 LYPD6B BRWD3 KRT13 TMEM132C INMT MTF1 RNF152 ARNT KCNAB3 UBA1 MTHFR EPHB2 ENTPD7 S100A11 SLC9A8 UPK1B DCDC1 USP6 PCNX2 SUSD4 ACR TCERG1L RFT1 SNTB2 PES1 ACVR1 DNAI3 TRAPPC6A SNX19 DMAC2 PLCD3 ASS1 UPF2 SMARCA1 IFT122 PRRC1 SGSM2 FANCD2 YWHAE DPF2 FOXO4 GGCX PSMB8 MUC20 SLC2A1 ZCCHC4 PSMB3 CFAP44 HDAC7 CCL19 FAM76B CD68 MAP6 RNPEP DCTN2 TRAPPC10 PACRG RPS9 SH3BP4 BATF3 MRPL9 AGO2 TADA2A CFAP90 PLXNC1 HECTD4 DNAI1 MATR3 ZNF615 EIF4EBP3 SLC16A9 RIBC2 CKS1B NMT2 DYSF WDR7 ARRB1 TRPM4 MAGI3 TMTC2 EDEM3 NOP14 IDO1 CIBAR2 DPP9 ALOX15 BRPF3 TSPAN17 COPB2 KLK11 RBM47 RUFY3 AATF TMOD4 ITM2B MRPS7 IFT57 ZGLP1 CTNS CCDC59 LBR ERAP2 LRRC43 C8orf34 AOPEP SEMA4A ENC1 VAMP4 MFHAS1 TWF1 HSPA4 ANXA4 RBMS1 ZNF518B TLCD2 COX5B PTP4A1 SLC2A12 MBD2 LIMK2 AP1G1 AMMECR1L THOC2 MAST2 PIK3CG CSNK2A2 CAPG ACAP2 LGALS3 WDR5 PSMA6 MED13L CCDC127 KIF3B SLC39A8 ANKRD40 DOCK1 FRG1 PRKCD SLC12A6 DPY19L2 SPEG BOD1 TRAPPC9 DRC11 SNAPC3 CCDC40 ZNF627 MAT2B ANAPC5 DBF4B SLC25A5 H4C4 BDH1 SEC24A COX19 LRWD1 EPN2 PTPRT DRC1 PLD6 PSMD4 CAST SLC38A12 MSI2 HELZ POMT2 HEATR5B RPS4X EPHX1 KCMF1 SVIL CLDN7 CEP162 FMNL3 IRF6 HNRNPLL LYPD3 PCMTD2 ZNF800 MTOR WRAP73 ESF1 GPER1 RABIF TTBK2 HSPA5 PSMB5 TMEM116 NNT MYO7A EXOSC3 ARMC8 EIF3F JTB POLA2 CCL17 ADAP2 NSUN3 TIE1 PPP2R1B ICAM5 RNF169 HMCN1 DNPEP PYGB KIAA0825 ZMYND10 ANO9 EXOC3L4 SERPING1 AK1 ACOX1 DHFR TACR1 LMBR1L CALU PIGR USP48 SMURF1 ARB2A MTA2 HLA-DRB1 ALS2 CRACR2B SEC13 ARHGAP8 DNAAF2 RBCK1 ZNF398 YIF1A CXCL9
Column: mmc2.xlsx-Down_ACvAS_Amp-Gene

Paper: PMC11234047
